Paper: PMC8284923
Gene lists read by software from the paper's tables and supplementary files (Rummagene). Names were converted to human gene symbols, whatever the organism studied; row order is not kept.

Column: FSB2-35-0-s003.xlsx-CR-LM_vs_ht-UtLM_cutoff_2_0-2000-2019_QIAGEN_All_rights_reserved_Removed_entries_with_absolute_value_of_the_fold_changes_less_than_2_0
Caption: cells, after applying a fold‐change filter (cutoff at 2.0), there were 180 DEGs (Dataset **S1**)  Dataset‐S1  Click here for additional data file
Genes (180): DCC, TGFBI, PTPRB, PALM2AKAP2, COL18A1, MMP3, AEBP1, NRP2, OAS1, RASA4, CYB561, PPFIBP2, PDGFRA, HGF, BRMS1, PLA2G4A, PPP2R2B, THY1, MYLK, CREB3L1, TNS1, CDH2, CTSL, CLEC2B, FBN2, VEGFA, PIM1, PIK3R1, ITGA11, SPP1, CNN1, FOXC2, P3H2, ABI3BP, COL1A2, PLCB1, SMAD9, DUSP5, SHC3, VIM, RPS6KA6, LUM, TGFB2, LAMA4, MYC, SOCS2, CD24, PPARG, COL6A1, HHIP, ZEB1, BGN, IL1R1, NAP1L3, MAF, VEGFB, FHL1, SPARC, ACVR1B, H3C8, FN1, EIF4EBP1, ENO2, C1S, E2F5, FGF10, ADGRG1, DLL3, RIN1, ITGB3, PLD1, DDIT3, SERPINF1, NCAM1, DUSP6, BTG1, NFAT5, SMOC1, STAG2, ISLR, EVI2A, CDKN1B, LAMA3, HDHD3, GRIA3, THBS2, PLEKHO1, PRKCA, COL5A2, SOX9, CCBE1, SIRT1, EFNA5, NRXN3, BMPER, COL11A1, ITGA7, SERPINH1, INHBE, EMILIN1, HHEX, WNT5A, ANGPTL2, DCN, CDS1, EPHB1, SNRPF, NTF3, WNT5B, IL33R, HSPG2, CDH11, MFAP4, ADAMTS12, SPOCK3, PTPRR, CXCL12, TGFBR2, HKDC1, LEF1, MGMT, FZD8, KCNJ8, SPRY2, SLIT2, SORD, CHRDL1, CYP1B1, RPS6KA5, CRIP2, MMP1, IL22RA1, SMAD3, RGCC, NOTCH3, THBS1, POPDC3, IGFBP3, TSLP, GATA4, LAMB3, RAMP1, CCNA1, TCF7L1, TOM1L1, FUT8, WARS1, CDKN2A, ELF3, COL4A2, COL4A1, COL3A1, COL1A1, FBN1, MAPKAPK3, ITGB1, SNAI3, LY96, RRAS2, SULF1, MMP10, RORB, PTGS2, ID2, COL5A1, PRKAR2B, CHI3L1, HPSE, HMGA1, NUPR1, MAPK10, RELN, FMOD, NDRG1, VCAN, LOX, FBLN1, BDNF, ACTG2, IL7R

Column: FSB2-35-0-s002.xlsx-TGFB1-Upstream-Analysis-2000-2019_QIAGEN_All_rights_reserved
Caption: being significantly inhibited with an activation z‐score of −2.75 and P‐value of 4.87E−29 (Dataset **S2**)  Dataset‐S2  Click here for additional data file
Genes (48): MMP10, VCAN, PTGS2, WNT5A, LOX, IGFBP3, COL1A1, SPP1, COL4A1, PPARG, ITGB1, SERPINH1, THBS1, COL5A1, CHI3L1, VIM, FN1, CRIP2, NOTCH3, ITGB3, TGFB2, CDKN1B, MMP3, ZEB1, FBN1, HMGA1, ID1, TGFBR2, WNT5B, IL33R, CDH2, MYC, TGFBI, MMP1, CDKN2A, SPARC, CDH11, BDNF, MFAP4, COL3A1, COL18A1, COL1A2, PRKCA, BGN, VEGFA, FZD8, NUPR1, SMAD3

Column: FSB2-35-0-s002.xlsx-TGFB1-Upstream-Analysis-Unnamed_1
Caption: being significantly inhibited with an activation z‐score of −2.75 and P‐value of 4.87E−29 (Dataset **S2**)  Dataset‐S2  Click here for additional data file
Genes (47): CDKN2A, COL3A1, COL18A1, COL5A1, IL33R, SERPINH1, THBS1, FBN1, CDH2, COL4A1, NOTCH3, CDH11, FZD8, SPP1, MMP3, PTGS2, NUPR1, WNT5B, TGFBR2, BGN, LOX, BDNF, TGFB2, ITGB1, ITGB3, CDKN1B, PPARG, CRIP2, CHI3L1, PRKCA, ZEB1, WNT5A, MMP1, MFAP4, HMGA1, FN1, SMAD3, MYC, VCAN, TGFBI, VEGFA, IGFBP3, SPARC, COL1A1, MMP10, COL1A2, VIM
